Gene lists read by software from the paper's tables and supplementary files (Rummagene). Names were converted to human gene symbols, whatever the organism studied; row order is not kept.

Genes (789): TRMT44 TFF1 GPX2 CHST2 FGFRL1 FAM167A SLC6A14 ALB PIP5K1B EDA ABCC4 PTPN13 NOS2 LCN15 RSPH1 B3GALT1 ANK2 BFSP1 GC CNTN3 S1PR3 SLC7A5 SOX5 DLGAP1 ANKS1B GABRB3 SEMA3A SLC30A1 SFTA2 WNK3 GATA2 SPATA6 POGLUT1 TNNI3 LEFTY2 SULT1C2 HMGCS2 ITPRID1 CCDC71L BCHE SCPEP1 CDKN1C STIM2 MYORG ARHGAP28 MRAP2 ZNF649 CFTR HGD MT1X SPRED1 DYNC2H1 SSX5 NR3C1 GAL DENND2B NOG ST6GALNAC1 HAS2 MECOM SLC7A8 TDO2 HS3ST3B1 TSPAN8 NRGN TTN COMT KCNK6 KLF8 SRARP SLC40A1 SYNE4 METTL25 RGS16 B4GALNT3 PLPP4 MAP3K12 BORCS6 KYNU STEAP3 TRPM2 ARL4D KCNN1 SIM1 SEMA5A ELAVL2 ITPKB KCNJ16 PABIR3 GNG11 SLC39A14 MEGF10 ZBTB38 C13orf42 CLMP NTN4 C3orf70 MYCN ZNF521 CFAP95 C20orf204 AP3B2 CFC1 FGF12 NR0B1 GRIA3 GSC FRY ABAT UGT2A3 LYSMD1 FERMT1 NALF2 PPARGC1A TMTC1 JAZF1 SSTR2 H2AJ FOXC1 SLITRK2 MCRIP2 KCTD16 CCDC85B REEP6 PDK4 PLPP3 THTPA PLEKHB1 BST2 AIF1L MOK SPIN4 CELF4 EPAS1 FGF17 TMPRSS11E WSCD1 KCNJ13 VASH1 GCNT1 EXOSC6 KCP LGR5 PCDH1 KCNJ3 TSPAN12 F5 TMEM220 RAB40B PTPRG ADI1 FAM20A CHLSN ARHGAP42 ANGPT1 CEP15 SERPINA4 AFF2 TMEM121B IL6R LRP11 GLI2 CP REEP2 PCSK9 COL9A3 ZC3HAV1 DDIT4L SLC35E4 CPLX1 LUM ISL1 NTN1 TMEM164 HS6ST1 S100A1 CA11 FGA TNFSF4 EPHA7 JPH1 SLC5A3 POLR1G DNAJC3 OSR2 NHLH2 GREB1 FABP1 SPRY4 NLRP2 CALCR IFITM1 SLC2A6 RNF152 RFLNA TENM4 PIK3R3 NPY FOXH1 EYA2 NME5 ST6GAL2 ELAVL4 SHISAL2B CCDC152 PPM1N CHN2 TSPAN5 GP2 SLC5A9 TUBA4A L1TD1 TOGARAM2 ZNF121 AXIN2 EDNRA PRODH2 TNNT1 IL18R1 RGS2 USP18 GPC4 LRRC2 LHX1 UPK1B HIF3A RBM47 TCHP KLF4 PPP1R16B SEL1L3 SLC34A2 EFNA5 SDC3 C2CD4A CRMP1 RPL22L1 CHMP4C MAMDC2 IL1R1 HYCC1 DHCR24 UNC5D PPP2R2B FXYD3 PLXDC2 TRPM3 S100A4 B3GNT2 EPHB3 TM4SF1 ICOSLG RRS1 DOK5 IGSF21 MMP16 ZIC2 JAKMIP1 TMEM198 PLXNA4 GNG2 CRPPA NNMT SMLR1 TMC5 CASP4 SALL4 HLX PCP4 CLVS2 PORCN SOX15 MYO10 ANGPTL2 ARHGAP24 MXRA5 NR4A2 SP8 NIBAN1 NPAS2 IFI35 CTXN1 JAKMIP3 GABBR2 AKAP19 MTUS1 RSPO3 MCF2L2 TAC4 SH3RF2 SLC37A1 CYP2B6 FUT2 PIGM MFSD1 PCDHGA10 GMPR VRTN CCDC141 EMB GUCA2B SLC46A3 SAXO2 ARRDC3 DAG1 CLMB DEPTOR PELI1 GFPT2 TUNAR PIK3R1 SMAD6 ST6GALNAC4 GPLD1 PCDH7 CPS1 CD247 IGSF10 A2M LDLRAD3 MAOB SPOCK3 ANGPT2 DENND2C CGNL1 CXCL12 SAMHD1 SOD3 ZNF506 ST8SIA1 TRPA1 FGF8 AMHR2 LRRC75A SAMD3 PLLP ADAMTS18 LRRC32 SLC6A19 RPS4Y1 PIK3CB PRKCQ SLC26A2 TNNC1 ARL15 C8orf88 HOMER2 ROR2 GCGR PRRT3 SEC11C DPYD SLC35A3 PDZD8 SYT17 SOBP ACSL1 RNF125 SKIDA1 LGR4 PODXL VEPH1 INPP4A SYT10 IL34 OTX2 CLDN11 GPD1L LAYN GDF11 GJA4 CLIP3 GUCY1A2 STEAP1B RASL10B ST6GALNAC3 CCK WDR5B FRMD4A SOX17 LETM1 S100A16 SUSD4 NLGN4X SLC25A53 APOBEC3C C3 GPSM3 H2AC6 MSR1 LRRC3 STC1 IRX2 MSMB FCGRT FAM124A IFITM2 TAFA5 ZG16 SERHL2 RPRM CAPS FPGT SYNC SHISA2 USB1 RAB3C RASSF3 SLC39A8 RGMB ZNF585A CSMD3 BGN NCR1 MPZL3 SLC12A2 IGFL3 H2BC11 PAX6 ZIC3 CCKBR C2CD4B SMAD9 GPR176 BMP6 PDGFD PTPN5 BCL11A ZDHHC2 SLC16A10 NR0B2 CREB3L3 SPRY1 GPR82 CUX2 OSBP2 LRP2 KLHL29 GATA3 DSEL RGS1 PAG1 TANGO6 PCTP ETNPPL PAMR1 PLXNA2 TPK1 GDAP1 SLC35F3 TMT1B RFPL2 ST8SIA4 CD3D LHFPL2 IFI6 GADL1 CTSE MGAT5 SEMA6A ARHGEF15 FAM222A CACHD1 SH3TC1 ERO1B COL11A2 CPB2 NFIB RAP2B HESX1 MPPED2 RASSF10 CAT UGT3A2 LIN28A MB PITX2 NRIP3 PNPLA3 TVP23C FICD UCP2 SLC71A2 GPRIN3 CCND1 VILL BLOC1S3 MYCT1 SOX10 RGMA UBAP2 C1orf21 RGS8 TNFSF14 AMMECR1 ENPP1 TRIM2 SLCO3A1 COL19A1 FAM171B ELL2 FBN2 MXD4 NPL AGL RASGRF2 SAMD5 KLB TOR4A CST1 ANO5 TMEM139 TP53 SOX21 FGFR3 LRIG1 KCNK12 LRRC8B DNMBP ST6GALNAC2 MDN1 PRR15L CD80 LYZ RIMS2 P3H2 CNTNAP2 ALDH1A3 SCGN PCDH17 DYNC1I1 AJAP1 LGALS3BP PLSCR2 SMAGP ITGA9 ASB5 SCT UNC79 CECR2 ONECUT3 CD40 ANKDD1A GAREM1 CAMKMT PCDHB5 TSPYL5 CALB1 TMSB15A ST3GAL1 CNTN1 CFC1B DMRTA2 PALM3 LIMCH1 PAQR5 SEMA3E ADCY2 CARMIL1 ADAMTS12 KCNH8 RGS6 INKA1 AMD1 ACVR2A FOXP2 GALNT17 TMTC2 ATP8A1 NEK11 PTPRT TFF2 LFNG GPATCH4 SLC22A31 TTYH1 SACM1L ZNF385D NUDT10 GADD45G LRP12 KCNC3 NNAT CRELD2 EHHADH CNNM1 MYCL AGR2 ARAP3 DNMT3B GRPR APOBEC3G PRDM1 VCF2 ITLN2 CIDEB CTTNBP2 MTERF4 TACSTD2 RASL12 PLCXD3 DSCAM FMO5 VMAC GREM2 MT2A MAPK10 MME ERLN SOX6 RUNX1T1 PIK3R5 SORBS1 ZCCHC24 MYOCD RAB17 VWF OLFM1 NLGN3 TAFA2 COLEC12 MAF ZNF630 EOMES C8orf48 TAFA4 ERBB4 NRG3 TFAP2C GRAMD1B RBM24 SPOCK1 FZD8 PTPRS TMEM100 CD34 SYNE3 ETFRF1 SLC68A1 BTBD3 TRIML2 SHISA9 RRP9 SPRY2 NUDT4 NTS PBLD SEMA6D SLC38A4 IAH1 LEFTY1 LRIG3 TMEM14B FZD4 LRRN1 TAOK3 KIT DUSP4 FYB2 XYLT2 AMOT MAP2K6 SPHK1 TRDN FMN2 BMPER CCDC81 A4GALT PDE5A PHACTR2 RPS6KA5 PRSS2 IL2RG SLC8A1 H3C10 PHACTR1 BHLHE22 PCDH10 OVOL2 SIX3 MPZ FKBP5 PLAC9 COL4A4 NT5E NQO1 GRIN2B ADAM28 FAM78B GLCE SGIP1 TNS2 SLC7A2 DAB1 MICU3 CRLF1 AKR1C3 LIX1L NFASC FAM13C CXCL14 PGA5 LIAT1 TLN2 CCL2 SALL1 CLDN18 COL9A2 GAB2 ZNF814 GLIPR2 HLA-DRB1 AOX1 TMEM132B TMSB4Y MYLIP CER1 PYROXD1 IRX3 MARCHF11 FREM1 CXCR4 ELMO1 NCAM1 GRAMD2B DIO3 MANEA MXD1 LIFR MMP1 KIAA0040 LZTS1 MT1F SLC16A1 FGF18 PPP1R3B TSPYL1 IL17RD H2BC21 PAQR8 PAQR4 ZC3H4 TAF9B LMX1A APC PTCH1 IGFBP5 MAFB HSD17B2 CDH8 YPEL2 APOBEC3F CHST11 TCF7L1 IGF1 SFRP1 BMP2 SLC13A3 ABCG1 ZNF660 NKX6-2 LMX1B TAL2 MIXL1 ABCG2 PREX1 ADAMTS9 DPPA4 GUCA2A COL4A3 SEMA6B HAGHL FAM184A AGR3 RXRG SYT14 MEGF9 TLE3 ESRRG REN TTC39B CRIPTO GPR37 KCTD12 SORCS1 FST PTK2B TYRO3 STXBP5
Column: EMS151900-supplement-Extended_Data_Figure_5_Source_Data.xlsx-CLC_D16_DEG-Logfold_change_threshold_1_0

Genes (822): KIF20A CLDN7 SERPINA5 HTRA3 S100P JMJD6 AURKC MMP11 RAD51AP1 ADGRA2 AMN1 ANKRD29 AFP ARHGAP6 CRYM CEP57L1 TAGLN KIFC1 EFHD1 HAAO PPP2R5B RIT1 PLS1 TRMT11 HKDC1 SIPA1L2 IQGAP3 PROSER2 NMRK2 CCDC61 EME1 HACL2 LIPC CHAF1B SDSL SH2B2 GNB5 ACAN TNC NCF2 PRKCA ONECUT2 KIF2C FDXR ENO2 SACK1B PDK3 STC2 ADAMTSL4 SARNP CNTN4 NKAIN4 FOSB DENND3 NEIL3 CIMAP3 HAUS4 HSPA2 CNN1 PGM2 EMP2 ITGA11 SLC20A2 PDPN TPGS1 PCSK5 TRANK1 CCDC160 ZYX CCNB1 A1CF MEIS1 ST8SIA3 JAK1 SNX10 SIPA1 HPX NFKBIZ SLC30A10 MEF2C GSTA2 LHPP CDC45 CREB5 HIVEP3 ORC1 GLYATL2 RND3 RELL1 BHLHE40 IFT122 CYP2E1 FBXO17 PRRG4 OXTR RARB PTOV1 HOXA1 PLEKHG3 NABP1 ZBTB20 CFD AJUBA ITPKA SLC2A1 GABRB1 SPAG5 TACC3 CYB5R2 KIF15 PIM1 RELN TGFB1I1 COX6A2 HAPLN3 ARHGEF28 IQGAP2 SYT1 NR1H4 ZNF367 VSIR FAM162A BCO2 EBF4 GOLGA8B DAPK3 HIVEP2 HOXA3 CASZ1 CYP2R1 KCTD1 FZD2 EMILIN2 SERPING1 CCNB2 F2RL1 ZFP36L1 ADGRF4 TGFB2 ZP3 DACT2 SERPINA1 FHL2 IFFO2 BRIP1 CDC20 PHGDH ACSM3 RAD51B NAGS TK1 FAM24B FILIP1L UBASH3B NCAPH ALDH1B1 FOXA1 TF SLC16A3 ARHGAP45 TRAIP LITAF FAM43A PIWIL2 PLG SLIT3 JHY ZNF483 JUNB AXL CDK1 IER2 SKAP2 BLVRA PLBD1 TNFSF13B CST2 HABP4 LSAMP SLC8B1 LCP1 NHS NAT8 CYP2S1 PNP TGFBI SEPTIN6 GAS6 PBK TMEM74B PDGFB PRRT2 ROBO3 WEE1 DUSP1 CBLC TUBB6 IGFBP6 SIAH2 PAM EDN1 UGP2 RNPEP ACTA2 ITGA2B MRPL39 METRN PDGFA ATP8B3 CAV2 MTFP1 PGBD5 FAM162B SMN1 CDR2 IRS1 NFATC4 C1S RAP1GAP2 MEIOC COTL1 DAPK2 GATM ANKZF1 PNCK C5orf34 RARRES2 TMEM102 FRMD4B CAST BDNF OTUD1 ACTA1 ZNF34 TPD52 IDH2 CFAP91 INSIG2 CPOX NUSAP1 PRKD1 SPON1 ONECUT1 ACADS PALMD GSN ENPP2 PRSS12 DEPP1 TCEA3 PRPS2 TMLHE GABRA2 NAV2 PGK1 CENPH GADD45A GDF15 COL1A1 KLHL5 CST5 EGLN3 ISX PRMT2IP STOM BIK KLF10 LDHA PPIL6 PPM1J CAMK2B HLA-C JAG1 ZNF846 JPH2 PROCR EEPD1 CHKB PEX3 CTU1 CRIM1 ARK2C EFNA3 LMO7 NECAB1 SAXO4 RNASEH2A HYI EXO1 SBSPON TLN1 CEP112 GPC2 GOLGA6L9 PPP1R13L MEGF6 CLDN3 MAP1LC3B2 RDM1 MCUB CSRP2 KCNS3 BLM MXD3 SERPIND1 DRC10 H4C3 SERPINB1 RRM1 IMPDH2 NTRK2 CNR1 ZDBF2 TGM2 HEG1 ARHGAP10 PHLDB3 ZNF775 HMGCL ESPN ZNF563 ANXA4 CCDC80 CYP26B1 PFKP SH3YL1 CAPG RASL10A FLT1 DONSON NBPF14 ITGAV TLCD4 TMEM187 CXCL16 DOCK9 RAMP1 BTG3 TXNRD3 PLK1 CDH6 RBPMS CPN1 HOXB3 ZNF703 LOX PGAP4 FAM216A JAM2 MN1 POMC PARD3B SPINK1 FILIP1 OTULINL P2RX4 ESAM CDT1 SLC44A3 KIF18A ARSL INCENP PPFIA4 TYMS FAM149A ARHGAP8 BRI3 NEK6 CXCL6 DPP6 HSD17B8 TIFA DPYSL5 AGT CEACAM6 PBX1 ZC3H12A ITGB6 CGREF1 FAM131C RBP7 RNASE4 BEND5 CLSTN2 EHD2 AMN DDB2 P4HA1 PHYH WDR54 CLTRN SMTN HLA-B ZNF385C LAMA3 FIG4 FLNC FGG HPRT1 NT5M GPR143 FAM110C SNCAIP MAFF NOL4 TM4SF18 KCNJ8 STXBP6 WWC1 TAGLN2 ASF1B DTNA ADAMTS6 RAB38 SMYD3 C1QTNF4 EMP3 BAALC AUH GARIN2 RFC4 ZNF467 PRIM1 CEBPD GPM6A SPC25 CYP27A1 MACROD1 SDHA NUAK2 CIART VTN KIF22 MTR INHBE PREP NOSTRIN WNT11 RAD51 SCMH1 ALDOA ROBO2 CDX2 GPR137B F10 RARA OVGP1 NEFH CYP26A1 LACC1 SNAI3 FHOD3 TMEM92 CAV1 GRB7 MEIS3 HES1 NUP62CL DUOX1 FBXL8 BNIP3L IGF2 ARG2 PLA2G12B RND1 H1-3 ADAMTS16 LYST HOXB7 P4HA2 ARHGDIB MYC IGFBP2 CFAP20DC SF3A2 NR5A2 CKAP2L YBX2 PLOD2 DPF3 NRXN3 BUB1 RAD54L HSPG2 F2 CIP2A APLF HOGA1 DUSP15 CSRP1 CRISPLD1 COL6A2 AIFM2 GMPS DGKA CLMN FBLN7 CALB2 ENDOG HOXB2 KCNMB3 NES NOX4 MYL3 NRK AKAP7 HAUS7 CPNE1 SLC12A4 ACTC1 CRYBG2 TMEM225B SLC30A4 TTC27 NEURL3 MTFR2 TCP10L EXOSC9 RAB6B SAP30 GLIPR1 SSUH2 DIO1 SULT1A2 CDKN2A SLC7A3 KRT7 CELF5 MELK SERPINF2 BEND7 GEMIN8 PRSS1 TUBB8 EPS8L2 PRSS35 PDLIM3 PDE11A HOXA5 MTTP RRAS GSTA1 POFUT4 TUBA1A ACTN4 MAD2L1 SRI PIGU LBX2 DPP7 SLC15A4 IKBIP ASH2L PLEKHG4B ANXA1 NDC80 FH TNIK LYPD1 PGCKA1 SRPX RFC5 XRCC1 CABYR NANOS3 SULT2A1 AURKB RFX6 PLK2 HAUS8 LRRC26 AFAP1L1 LGALS3 BLVRB MRPL38 NPPB HLA-E GRIN2A ITPR3 HSPB8 ADA MICAL2 MND1 DNAH14 ALDOC IGDCC3 PYGL RARRES1 TTC6 CRTAC1 BAG2 MASP1 SLC1A3 THBS1 DLGAP5 N4BP2L1 CAVIN1 CCN1 LPCAT4 GFRA1 PRC1 LTB GLYATL1 PLEKHF1 LASP1NB DENND6B GGT1 RAMP2 ARG1 TMEM178A SHMT2 POLQ CXCL1 TNFSF15 SMTNL2 ANG SGF29 SPOCK2 PSME1 RAI14 GPR160 PXDC1 CKMT2 GIPC2 HJURP TXNIP CDC25C ASNS ANKRD1 TIMP3 LGALS2 CDH11 FGB LGI4 TSHZ2 CDKN2B MRPL16 CDCA7L AZU1 TDRD12 ECH1 SULT1E1 POLD1 H1-10 SMN2 AOPEP NSG1 PCK2 MYOF CCN2 CA4 PRSS23 RRAGD GADD45B TTK RNF212 SNORC RNF207 NCAPG IRF1 FAM181B EXOSC8 ARSI B3GNT8 TSPAN2 NRM WIPF3 DEGS1 TANC1 PKP3 MATN2 PER2 RAB31 MORC4 IFI27 TFPI2 ARID5A RNF114 LGALS8 DIPK1A PHF24 DPYSL3 HBD PRDM16 PDLIM4 SRR SPEG IL18 IL32 PFKFB4 ANXA3 AMIGO2 SAAL1 CLIC6 TMEM44 ERVH48-1 TINAGL1 NGF RGL1 ATF3 KIF23 DOP1B FTCD KLHL13 MELTF ACTG2 ABCA7 NCAPG2 ETHE1 AQP10 SERPINI1 PGM1 ZNF93 MAFK VSNL1 RASSF1 KDM3A SERPINF1 ELF3 PCED1B SCML1 PDX1 RBP4 KCNQ2 VIM SNAP25 STAR PLK4 CLYBL SCN8A BICC1 LPCAT2 UBE2L6 TJP3 GUCY1A1 ADORA2B KNTC1 URAD IGSF23 MRPS31 LIMS2 LRCH2 GPC3 ARHGDIG ZDHHC14 DNASE2 PANK4 BCL3 CDCA3 JUN SMC3 PEX11G GLDC CEP72 DPEP1 ZNF250 SFRP4 GBE1 UPK3BL1 TUFT1 SPESP1 NUF2 IMMP2L EGLN1 ARHGAP11B CDCA2 CIMAP1B TNFRSF12A SLC49A4 FAM114A1 CFAP96 IGSF9 KLF3 ST3GAL6 ARRDC4 PDK1 PWWP3B PLXNC1 CXCL8 NR2F1 ADPRM INSR FHL1 KIRREL1 CTH PRKCD ACSF2 UACA ZBTB16 BAG3 NPNT PLEKHN1 PLEKHA2 VASN ASPM SYCP2L CHST15 DHPS PRSS22 LCAT PTGIS KLC3 DIXDC1 PCNA RASD1 DHRS3 PGM2L1 ITGA2 AKR1D1 LMCD1 MTCL1 SAMD4A ABCB7 ISYNA1 SPX ANKLE1 IGFBP7 C8orf34 ACOT2 UPK1A FSTL3 BARD1
Column: EMS151900-supplement-Extended_Data_Figure_5_Source_Data.xlsx-CLC_D16_DEG-Logfold_change_threshold_1_0_1

Genes (1198): NUPR1 ZNF737 TAGLN CHAC1 CNNM1 HLA-DRB1 IGSF21 MCF2L2 CST1 ANKS1B CLTRN FBN2 ZNF564 PDPN GSTA1 SH3RF2 ARHGAP28 PPM1J KCNK12 ORC6 FHOD1 ANKRD36B NOS2 SERHL2 PNCK ZNF521 DIO3 NBPF20 GPR162 ESRRG PRR5 STMN3 KIF18B AZU1 CFAP20DC RASGRF2 OLFM1 LOXL2 NEK6 SFRP4 CD80 PKIG ITLN2 PRKCQ SLC3A2 FOXH1 KIF4A DUSP4 FAT3 ETS2 NCR1 LRRTM1 TUT4 CRABP2 TSPYL5 PARD6B CNN1 REP15 SEMA3E ZNF385D LIFR CRISPLD2 MSMB SH3BGR CDCA5 CRYM CYP2S1 NRP2 MKI67 IRX3 GATA4 ZNF649 ZFP69B CEP85L ADCY2 ELAVL4 ACTG2 PCP4 PPP1R14A YPEL1 EFHD1 PDE4A ANXA6 NUSAP1 TAL2 TMEM121B PLXNA1 ZC3H4 CELF2 B4GALNT3 SLC1A5 GRIN2A SYNE4 LRIG1 CCNB1IP1 GLCE PNPT1 CHD1L TLN2 RGS6 JADE1 LRRCC1 IQGAP2 ZIC3 FLNB GADD45G SMTNL2 FSCN1 SOX17 SOCS2 DNAJC15 NUAK1 MAP3K15 LRIG3 NME4 SLC7A3 FLNC LURAP1 ELAVL2 CENPH DBF4 CELF4 RNF152 CKMT2 ANKRD33B IGFBP5 PAQR7 CDK6 CLMP CNN2 MSX2 SLC38A5 NOG FSD1 YBX2 ZC3HAV1 DYNC1I1 WDR31 ZNF462 PTN GABBR2 ECHDC3 WARS1 GATA3 TMPO TVP23C MGMT NOL4 CALCR IFITM1 MTSS1 PLXNA4 GRIN2B SPSB1 COL4A1 PLEKHJ1 SMAD9 LITAF PTPN5 SAXO6 SERPINE2 IL6R PABIR3 HRAS SBSPON SFRP1 COL4A3 FST RASGEF1B SYNE3 RBMS3 KIF11 CARMIL1 ATF3 APOLD1 LY6E FANCA USP51 VWF KIFC1 GAN LDAF1 FILIP1 NKAIN4 GPM6B PALLD SMAP1 NR0B1 HYCC1 ANXA8L1 PDLIM1 TLE3 TTC39B COL8A1 KMT5A BNIP3 EPS8L1 MB FEZ1 CCDC171 ZNF836 FOXM1 NFKBIA ALDH1A3 ADD3 BMPER AJAP1 CREB5 FMN2 IFI27 ARHGEF15 PYGB CENPV BAALC ITPRIP NIBAN1 HAUS4 HSPA12A TAFA2 ARHGAP11A ARHGEF39 SLITRK2 PDE11A MYO10 GPC4 PODXL NMRK2 CDH13 DOK5 FZD5 PRDM1 ESYT3 COLEC12 RAPGEF5 ADAM12 ALPL GADL1 NAMPT WDR76 C5orf34 FAM181B DAPK3 PAMR1 SESN2 LBH CYB5R2 KCTD12 PFKFB4 GPSM2 HMOX1 HAGHL ACKR3 JARID2 ABCC4 GREB1 ROBO3 ST6GALNAC2 RASL12 AKAP19 RCAN3 ODC1 ADAMTS19 KCP TENT5B S1PR2 SLC8B1 COL4A2 EYA2 PTPDC1 RACGAP1 BCL7C ICOSLG XYLT2 PTGR1 TAOK3 DPYD TMEM132B ZNF296 CCDC191 SEMA5B FZD7 CEP162 IRX2 VANGL1 TM6SF1 CASK BORA EOMES SEMA5A EDN1 TBL1XR1 CA14 RHEBL1 FOXJ1 GNG2 TFAP2C SHISAL2B SHISAL2A SIX3 GTSE1 ITPRID1 DMRTA2 MPPED2 AUNIP PIF1 FZD4 RHOBTB3 NABP1 CRMP1 UGT3A2 DLC1 SCMH1 NRG1 PRAG1 BMP6 RBM24 HNF4A NHLH2 TMEM185A EXOSC6 USP2 EXPH5 GIGYF1 CRIPTO TCEAL2 CUBN ARHGAP42 MAFB JAZF1 SATB1 PTPN13 COL4A4 PTPRT CHLSN GUCY1A1 BBS9 PPM1K RNASE1 PSRC1 IGSF10 MAP3K1 HELLS ITPKB ZNF573 HMMR LAMP3 DPPA4 ITGA9 CTSV UBAP2 CYP11A1 LYAR RBP7 ADGRA2 GPATCH11 ITGA2B SMG6 PRPH2 CHST11 JPH2 ST8SIA4 ZBTB21 NR6A1 HLA-DPA1 FBXL16 NHS CCNF PCK2 ZNF385C ERBB4 TTN ESPL1 HS3ST3B1 NLRP2 PPFIBP1 TMEM14B ABCA1 CLN8 SAMD3 CD40 CDCA8 NRXN3 TMEM200C FUT8 ADGRV1 CEP135 STC1 RASGRP1 TGFB1I1 PDZD8 KCNK6 CDCA7 SOAT2 DSCAM MAPK10 RSPO3 GLIPR1 TRIML2 MYOCD FGFR1 CFAP95 RCOR2 LRRC3 TIGD4 POMC RFLNA ADAMTSL4 OTX2 TRIM4 PIP5K1B SLC1A1 REEP2 ZNF93 FGF8 MACROD1 CARS1 RBM47 RARB NOS1AP SLC35F2 UNC93A PDZRN3 STEAP3 GMPR RAB17 RNF8 PSTPIP2 DOCK8 ABCG2 NGEF SLC1A3 ADAMTS12 COL5A1 NEFL KIT CCL2 DIO1 RIMKLA AXL PPFIA4 HBE1 BST2 MEIS3 TRIB1 IRAK1BP1 ZNF682 ADORA2B PSPH TLCD3B CKAP2L MTHFD2 FBLN2 TAC3 AMHR2 WWC2 IRS1 GFRA1 FGD6 P3H2 C13orf42 H1-3 VEGFA VAT1 SUSD3 LIMS2 MRAP2 BMP2 SHMT2 ENC1 HJURP CDH2 ANK2 PRR15 SLC25A29 RAD54L CDC42EP3 JAKMIP1 SYNE2 S100A16 PRR5L L1TD1 MYCL GATA5 PCED1B ZNF730 GATA6 LCP1 TRIM59 LMX1B EGF SCN7A TUBB4A CMBL MANEA RDM1 STMN2 FAM167A TRPC4 IL34 VCL IGF1 TSPO KIF20A RASD1 CER1 KCTD16 KLHL23 TCF7L1 TRMT44 PPP2R2B TMEM88 WIPF3 NTN1 ERI1 ZNF585A S100A10 PPM1N TICRR ZNF48 UNC79 CNR1 ZBTB16 CNTNAP2 PITX2 SESN1 RBPMS2 CACHD1 PLSCR2 RABL6 VIPR2 PCDH10 MCC TRDN ZCCHC24 MOB3B FAM149A BIN1 GPX2 SPEG TCF4 GRAMD1B ATF4 SLC25A13 MAGI3 KNL1 ZNF121 EML2 CYP4X1 FHL2 MIS12 MAP1B VWA5A SLC25A23 CECR2 TEAD2 ARAP3 CDKN1B WDR86 SYT17 SRARP TRIM36 CXCR4 SLC13A5 MND1 PGA5 GSTA2 DNMBP SOCS3 RAB20 DAB1 ZNF519 RGS5 BACH2 ROR2 HVCN1 BARD1 ZIC2 CAT FHOD3 LMNB2 CCDC141 DPEP1 LHX1 CST5 NALF2 SKP2 TAFA5 IER5 PHF24 SLC35E4 APC AMOTL2 CYP1B1 NRIP3 PNPLA3 NXN WEE1 MARCHF11 FRY FOSL2 INA PER2 MOK SPC24 ENO2 SOX21 AHNAK SKA1 UACA GAL TMSB4Y DNMT3B CENPL CCDC85B AKAP12 EPSTI1 DPYSL4 CD247 EEA1 STEAP2 ENAH PRSS1 SLC2A3 HLA-DPB1 FHL1 TET1 MMP23B ARHGAP10 LGALS2 ZNF114 FAM76A MDN1 FAM162B FANCD2 VCF2 SYT10 RXRG IGSF23 NTN4 GPR37 TRIM71 RPP25 C1orf54 CCDC170 MSH6 ZNF665 TNNI3 GASK1B LZTS1 CD34 ADAM19 SPTLC3 COTL1 PRSS35 IGFBP6 FAM111B MYCN SYCP2L HOMER2 NFATC1 MSI1 PTCH1 KCNJ8 NPPB S1PR3 PKP2 SLC7A8 ZFP42 ZNF765 HMGA1 LIN7A RASL10A PCYT2 RGMA MTUS2 CAPN13 GLYATL2 NOX4 FGF11 RGS8 EDNRA PLEKHG4B ANLN ST6GAL2 HACD1 SPOCK1 KCNJ3 SMAGP KIF14 GLI2 ARL4D TBX3 SLC7A11 NREP SPARC LRRC7 BMPR1B C1orf21 KLF7 FA2H VRTN CCK IL17RD ANKRD11 PLCL1 SPATA6 NPY MCM8 RIPOR2 DDIT4L GSC LGR5 TTC6 PPP1R16B CHST15 CPAP HOXA1 PLSCR1 G0S2 ARSI PLCXD3 CEP55 ANKRD29 GLIPR2 GALNT17 NDRG4 SLC1A4 H1-5 CIT TFAP4 ZGRF1 GPR161 INCENP MYBL2 DPPA3 ETNPPL USB1 DENND1C SSX5 FILIP1L CPEB1 RASL11B AFF2 STK26 ISL1 ZP3 SKIDA1 JAKMIP3 LPP HPDL STAR CRPPA FGF17 CST2 CYP26A1 RFX6 PLPP3 CDT1 LMX1A KIAA0040 RMI2 MELK SUGCT GNB4 ART5 ZNF677 BRCA2 FGF12 ACTA1 PAPSS2 NUAK2 RASA4 SALL1 NUDT4 TMSB15A OVOL2 TMEM100 DPYSL3 CDCA2 TAFA4 KIF1A BHLHE22 TMTC1 CYYR1 ARHGAP6 PLPP4 SHISA5 SRGAP1 MME FAM124A GRPR TCEA3 CTH MYL7 NNAT RENBP ERVH48-1 TIMP3 KCNG1 LGALS1 CENPN MXD3 SLC16A1 IGFL3 CA11 RASA2 ISG15 RUMY3 NFASC SAMD14 CAPN12 FAM20A TPX2 IMPA2 NEK2 ASPM SLC5A9 SP8 MAP7D3 ACTC1 ARHGAP40 ZNF506 LRRC32 CCKBR EPPK1 AXIN2 KCNQ2 HMGB3 MXRA5 KCNH8 TANGO6 MYL4 PCDHGA10 PROSER2 NUDT10 LIN28A SEMA6D ZNF528 FAM13C SORCS1 PLTP HK2 GRIP2 ZNF101 SLC22A3 PSMC3IP SGO1 IQGAP3 HOXB2 FXYD6 PIM1 MAP3K12 MAMDC2 SH3GL3 NSG1 RPRM NPL RUMY4 RAC3 PIK3R5 CENPK LONRF1 MIXL1 C20orf204 RAB15 PLK1 GYPC PDGFA TCP11L1 ZNF385B AUTS2 CLIC6 PAQR5 RASSF3 OSR2 MYO9A MTERF4 MAST1 GAS6 TRIM17 NLGN4X LRP2 EIF4EBP2 GJA1 WNT11 N4BP3 DTNA PDE5A PRKAB2 ASH2L FOXP2 GID4 FBXO5 FZD8 NTF3 MGARP MEGF6 ZNF367 SPOCK3 FAM184A EMP2 KIF2C SAXO2 GREM2 ST3GAL1 ACAP2 GPR176 S100A14 TAF9B ACSL1 LHFPL2 TRPM2 SLC13A3 MIS18BP1 AP1S2 RNF41 TSPAN2 ZNF724 MYL3 RIMS2 CCDC152 HSD11B2 PRSS2 MID1IP1 DENND2C ASB5 TMEM164 GNG13 CIART OXTR ARHGAP45 EHHADH PLAC9 SLC8A1 TRPS1 CENPF PTGIS CACNG8 ELOVL2 ARHGDIG PDK1 NRGN STEAP1B KHDRBS2 JPH1 CEP70 EIF4EBP1 ANP32E SSUH2 TNNT1 PRRG3 TGFB2 NEXN PCDH7 TXNIP DAPK2 CDKN2D LUM TRPA1 TNC ZDHHC2 EPHB3 CCDC18 GABRB3 CEP128 SLC7A5 AIF1L CDH8 GLYATL1 EFCAB14 TXNRD1 PDLIM3 AOX1 NBL1 GCNT1 KLF8 BMP4 NUF2 SLC37A1 CTXN1 LRRC4 PDLIM2 MYCT1 APOBEC3D ZCWPW1 UNC5D SCD5 KRAS LAMA1 GPT2 CXCL14 ADAMTS18 PAX6 FOXA2 DPP6 THEMIS2 TJP1 ANKDD1A KIF23 CERS4 CAMKMT CHCHD6 SLC6A4 ATAD5 RNF125 CDCA4 HDGF SHISA9 GCGR FZD2 PRICKLE1 DIAPH3 STIL SLC2A14 FBXO17 GPM6A NEK5 PTK2B VLDLR TXNRD2 BCAT1 SULT2A1 PREX1 PRR11 ARRDC3 RASSF10 CCDC81 RFESD RAP2B TMEM150C SLC7A7 WNK3 CELF5 CENPA SLC71A2 CCDC60 LEFTY2 LRRC2 PITX1 ADM2 DAG1 CYP26B1 PLCG2 AP3B2 UGCG DDIT3 MEF2C CHMP4C PSAT1 TRIB3 PIK3CB KCNN1 MYOZ3 RIPPLY3 KEL FUT1 CLMB SLN LGI2 ANXA2R ZBTB8A RGMB INPP4A TP53I11 KYNU TOGARAM2 MYOF PRODH2 FRZB IHH NEK11 CAPN2 SLC35F1 STC2 LRRC34 TCHP ENPEP SOX15 ZNF418 SACM1L COL1A1 MCRIP2 ARHGAP8 PLXNA2 PALMD AKNA FERMT2 MITF PFKP FASN NODAL FUT2 TNFSF14 NKX2-5 NBPF12 FAM78B ANGPTL2 UBE2S EFNA5 A4GALT TLCD4 IAH1 ANGPT2 AGL KCNJ13 PIMREG TMPRSS11E FAM131C RUNX1T1 SIPA1L2 RFPL2 FAM3B POLH UGT3A1 SALL4 HESX1 SLC35F3 SCT BSPRY RPS6KA5 MYL9 PAQR4 HHIP LRRN1 AMOT REEP6 DACT1 FOXC1 APELA HLX CNKSR2 RPS4Y1 VSNL1 PHACTR1 CD55 ASNS TNNC1 TAC4 SINHCAF DLGAP1 ADM AK4 SOX10 RAI14 OSBP2 YPEL2 ACAN F7 ELMO1 NR3C1 LRAT RORA PCSK9 CRYAB EPB41L1 TRPM3 HILPDA C1QTNF12 RASL10B NT5M ERICH2 TUNAR NUDT19 GFPT2 TPK1 EDA PMAIP1 FAM193B SEMA3A PTGES3L CST4 CCNA2 ANGPT1 TMEM92 DYNC2H1 ZNF630 ENPP2 PROCR SSBP3 SLC39A8 NPM3 CALB2 HAS2 ALDOC GAB2 TUBB2B ARHGAP24 ACOX3 DUSP2 GLT1D1 ELFN1 AGO2 GNG11 BBC3 DAAM1 PORCN CIMAP3 CLVS2
Column: EMS151900-supplement-Extended_Data_Figure_5_Source_Data.xlsx-CLC_D26_DEG-Logfold_change_threshold_1_0

Genes (1034): HEY2 H2BC11 ARSA CALCOCO1 SLC22A17 ATP10D VSIG1 BCHE OPN3 ZG16 CCPG1 PIK3AP1 SLC27A2 CYP39A1 NMI MECOM FUCA2 GLB1 DNAJC22 MMAA SERPINB8 PTPN3 DPYSL2 ACTR10 ETNK1 GLA CHPF CCND1 TRIM21 PDGFD LIPA FGA MORC4 B3GAT1 SYNPO STAT3 KBTBD3 ACTRT3 COX6A2 NECTIN3 CASP4 CLSTN3 IFNAR1 TTC39C MT-ND4L SDC1 PLXND1 SLC4A4 TF ITIH2 PNP MMP1 ADAM15 RAB40B SLAIN1 HSPA1A MT1X MRPL53 PKNOX2 SNX22 RASSF4 STEAP1 TNFAIP2 MT-ATP8 TM4SF1 PIK3IP1 RABGGTB FGF14 NFIB CD58 KISS1 MISO1 NAGLU DLK1 POGLUT1 DBR1 MPZ SHFL DEFB1 MAOA HSD17B8 SIRPA SCGN ID1 TMEM185B GAREM1 ATP5MGL ONECUT3 CEACAM1 CEMIP2 CEBPD NPW GORAB ANXA1 SLC38A4 VAMP5 SLC35G2 CNPY4 SEMA6B SLC39A5 PLIN2 BEX5 ADGRG1 TTLL7 UGT2B11 LRRC4C C2CD4B H2AJ SERPINA5 CHAC2 COL9A1 PAK3 GRIA3 GNAI1 GTF2B PAQR8 MYZAP CPQ LINGO1 VASN GRHL2 DUSP1 ANXA13 C3orf70 APMAP ETFB UXS1 PBXIP1 TIAM1 FBXO8 GPSM3 NEDD9 CDC42EP1 DTX3L ID4 NDN PLP2 GSTA4 SERPINA6 MANBA NAGA FGB OSTF1 ARNT2 CLCN4 MAOB KISS1R UGT8 COL9A2 P3H4 CLDN18 AK9 SNX25 SORBS1 RNASET2 TRNP1 ERBB3 ST6GALNAC1 A1CF HARS1 TDO2 SEC62 PRAF2 CD47 PCDH9 STAT1 IGF2 RBM45 BBS12 CD46 NAT1 FCER1G DPF3 SEC11C EPDR1 CFC1 GPR153 PROX1 TCIM ASAH1 ST14 FXYD2 CLEC11A ATP8B1 NAAA AQP11 H2AC6 GPRIN3 ZNG1B CLDND2 OLFML3 AIG1 LFNG FGF18 LAYN ECE2 METTL25 MCEE GUCA2B PON2 PHLDB1 P3H3 BDNF KHK UGGT2 KLHL29 NOTCH1 TESC P3H1 TCEAL5 PDGFC CPM CTSA HLA-A GLUD2 PPIC CDS1 CPD EDN3 GJA4 SLC19A3 SCPEP1 FBXO2 SSTR2 S100P H3C10 PYY EMC7 LPAR6 CXXC5 LDB2 PDGFRL HTRA3 CAMK2N1 FKBP7 SIL1 PGBD5 CLU ARID5B POU2AF3 CNTN3 INPP1 FBXL17 APOM ZNF226 FAM227B FAXDC2 AKR1C3 PLA2G12B PLEKHA6 PRSS22 PBLD SERPING1 GLTPD2 DENND4A LYZ EDNRB HADHB FOSB C1orf116 PDE1C HYPK INKA1 GPBAR1 PLEKHB1 GUCY1A2 SGMS2 F5 CD7 MAPK13 CTBS SPINK1 CRIP2 RHOBTB1 KIF12 ACSL4 ATP6AP1 GGCX MT2A A2M LEMD1 GALNT3 ASMTL SLC18B1 TUSC3 TMEM59 REC8 TBC1D8B FERMT1 LMF1 SLC6A19 FNDC3A RASEF MYEOV TMEM59L SNAP25 LRRC24 SDC2 LAMC2 SPRY1 SLC6A14 BRI3BP RTN1 LAMP2 TMEM175 HMGCS2 LIPH ITGA1 SOX6 CTSE HES1 CTXND1 RTN4R NRP1 ARHGEF10L DUSP5 WNK2 KCNC3 ITGB1 FCGRT ASPHD1 COMMD3 C6orf141 EID1 OS9 ASGR1 SMARCA2 NUDT9 PRDX4 TMEM178A PIGO AFP BKGD RCBTB2 SLC39A11 CA2 CAPS SLC16A8 GNPDA2 ELOVL1 NCALD RAB27B ERP27 PIGK CHPT1 ARHGAP23 IFNGR1 ABHD14A HGD GAST GALNT5 ATP7A ACAA1 SLC39A6 PLD1 CTU1 CRLF1 ING3 TINAGL1 CCDC28B ENDOD1 EPHX4 B3GNT9 LOXL4 SOX9 TENT5A PTPRG SOD3 DUSP6 FGFR3 CYB5D2 ELOVL4 MUC13 CBX4 CD302 CNIH1 SNRNP35 ITGA2 CREG1 GRK5 HNMT CTSF CASP7 SLC35D1 SULT1C2 MEIS2 RPN2 TMT1B CYP3A7 LRATD1 GALNT7 MAGED2 TSPAN7 RDH12 ZEB1 SOBP NFKB1 SLC28A2 SULT1C4 TXNDC15 PROC CD68 C5orf63 CCL15 TOX3 FXYD3 RGS16 IL13RA1 CCDC183 ENPP4 LAD1 CXCL2 NNMT CD59 ORMDL2 SCUBE3 OTULINL ITM2B B3GALT1 CP TGFBR2 KRT7 RGL1 RFLNB ACP3 TSPAN15 MINPP1 CNTN4 ANXA4 GCNT3 FABP1 GJB1 PDX1 FAM171B ACYP2 TOR1B MTHFD2L TMEM102 GAS2L3 JAG1 TPGS1 GRN LAMB2 LTB SIM1 SERPINA1 TUBA4A CPXM1 PRR15L RDH11 CFAP44 SERPIND1 THSD7A RDH5 NDST2 RCL1 CDH1 INTS14 CCNH NKX6-2 BGN SMOC2 APOL2 NOTCH4 ADAM28 POLR3GL GNPTG ZNF467 BCL11A TMOD1 PLEKHA4 FUT4 NCEH1 NHERF2 PDCD4 ASGR2 DYRK4 PARP9 AP4B1 AQP3 THBS4 CNGA1 ARL14 IRF9 MATN2 P4HTM TMC5 SH3PXD2A PDE3A SCP2 RGCC PSME2 ABHD13 TAPBP POGLUT2 GINM1 ACADVL FAM111A RASSF9 IGSF1 EXT2 TMEM263 JUNB SERPINE1 SLC12A2 VTN MED31 ESPN FAM135A HEY1 ANTXR2 SNCAIP FRMD6 CYB5R1 ACP2 RGS3 RAMP1 ALG13 ERLN DECR1 DHRS7 ARAP2 SLC43A1 NLRP1 CES4A TOX ADGRG6 CXCL6 MAPK4 IL1RAP ADCY5 GALNT1 GPR157 LCTL ZNF287 COMT LSAMP RGS1 POLD4 TMEM17 PLXDC2 ABAT TCTN3 GRAMD2B CDO1 PDK4 ITFG1 PHKA2 AHSG TCEAL1 TACC1 DOLK AKR1D1 SEMA3C GC SLC44A3 RAB3C ORAI3 CTSB TCTN1 ERP44 VPS13C MMP16 TMC6 MPV17L C3 TMBIM4 GFRA3 BLVRA PEG10 PTRH2 CCN2 NPC1L1 STARD10 TSPAN8 SPRYD4 EFNA1 RPL22L1 FBXO4 NDFIP2 MPHOSPH10 FOS CADM4 AGT MAPRE2 FOLR1 CMTM8 GALNT2 ITM2A NT5E PIGZ SCFD2 CLDN4 SFRP5 ATP1A1 CAPN8 DYRK3 MFSD6 AHR MLLT3 F2 GALC CCL20 F10 PLA2G15 SEL1L3 PLD3 HYAL3 LRP5 TTYH1 RXYLT1 NR0B2 BBS2 PGBD2 SLC35A1 MET PGPEP1 CHPF2 OBSL1 TDP2 HLA-C INHA MBNL2 VGF VCAN COL4A5 CXCL1 NPAS2 MBNL1 HSPA1B SERTAD1 DNER HSD17B2 CPB2 H4C8 LGI4 HSPA4L EGR1 PPARG HPN CBX8 LDOC1 TSPAN6 ATG2B ATP1B3 SFTA2 GLIS3 RAB37 MVP LGALS14 PAG1 IL2RG NANOS3 LCN15 STOM IL18 HBD RGS2 QSOX1 FBN1 PIGH MISP ITPRID2 SPHK1 RHOB PRDM16 TFF2 BSCL2 GUSB RNF25 HSD17B11 METRNL ARL6IP5 NR1H4 ALB TM2D3 RNF128 CHST2 KLF10 C2CD4A ADAMTS6 GSDMD SLC22A31 ZNF385A STAT4 TEX2 ABCC3 ARSD IER5L NXPH4 ST6GALNAC3 S100A4 NOMO1 ACAT1 ATXN7L2 BACE2 ZFP36L2 SH3TC1 PLSCR4 CDC50A LHFPL6 ZNF503 NR4A2 PIGB H1-2 APLP1 ITGA3 SLCO1A2 LRPAP1 MOXD1 MFAP4 PLA2G10 LSR CCDC198 GPRC5C BICC1 RAP1GAP IGFBP3 SUFU PLAC8 SGK2 SPP1 ADI1 ID2 ATF7IP2 SLIT1 LMBRD1 CNTNAP3B TTC13 NFE2L3 LGMN MPZL2 H2AC8 H4C11 LIMCH1 LRP11 SPOCK2 TM4SF4 SLC35F5 DPP10 SPTSSB GP2 APP SPIN4 TFF3 APOC3 DENND2D EMC3 HMOX2 USH1C AMBP HENMT1 FURIN CLDN1 H2BC21 TCIRG1 COL11A1 GMNN CLCN3 CEACAM6 EPS8 CFC1B SULF1 C8orf34 CEBPA FAAH2 FUCA1 RBP4 ANGPTL4 SRD5A3 LPAR1 TMEM37 SCN9A SAMD5 COL11A2 HIVEP2 AGR3 DKK1 PIGT PIP4P2 TIMP1 C5orf15 TMED1 NFKBIZ SLFN13 ADCY9 SARM1 RNF149 MUC3A CTNND2 MICAL2 ETV1 SLC41A2 NAPEPLD ADAP1 SLC43A2 FXYD1 CXCL12 ZBED8 SAMD13 PDIA3 RPP40 CCND2 SMTN TFPI TMEM53 TGFB1 LRRC8C HEPH TJP2 UPK1B PCYOX1L CRTAC1 OSTM1 CPE BMP1 PDE8A TBX2 PDIA5 SCARB2 CLGN SAR1B CLN5 ABHD3 GNRH2 HPGD ACOT13 APH1B RFX7 IL11RA PCDHB2 MEIG1 TM4SF5 AGR2 PDE3B SERPINA11 SLIT2 NRG3 C19orf33 LGALS3BP TBC1D2B CLRN3 IFITM2 AGA VMP1 AGTR1 TPST1 IGSF8 ABCD3 SSBP2 SVIP TFF1 KRT23 HEXB MICA MRPS28 PHLDA2 SAP30 NCSTN MANSC1 ST8SIA3 PFKFB3 TM9SF2 PLOD1 SMOC1 SORT1 EXOC3L4 LURAP1L REEP5 SLC25A4 CGA UGT2B7 DDOST ADAM8 CA4 PDE9A ZBTB38 ERICH5 LOXL3 TEX9 SIAE B4GAT1 B3GALT4 IL10RB UGT2A3 MCOLN3 MMP10 EGFR CTSO QPRT SEMA4G ZBED6 CCDC68 ISYNA1 TMED10 TMED3 ANGEL1 ARMH4 TP53I3 LIPC GRB14 C5 GOLT1A STXBP5 VASH1 B3GNT7 NDUFAF3 TCN1 MARCHF2 DCDC2 PROS1 GGH SELENOM HOGA1 PCSK1N CDC50B CNTFR FARSB CTSH ETFRF1 TMPRSS6 TLE6 SIX2 PPP1R3C CYBA SMPD1 CERCAM UFSP1 LEO1 ANGPTL3 KIRREL2 SPRY2 TRIM38 S100A1 MT1F HM13 PIGM SAYSD1 KNG1 CPA2 ARV1 HNF1A TST WFIKKN1 AREG BTD SFXN3 SGCE CD3D GSDME IDUA SLC25A20 LRRC73 CD74 SERPINA4 B3GNT8 KDELR3 B2M MPZL3 CYP4V2 NID1 BCAM HNF4G RCN3 BMERB1 STAP2 SDCBP2 MYH14 ELK3 RBKS PTPRE H2BC5 CITED4 PEX6 AQP10 TBC1D8 IFI6 CDH11 C1GALT1C1 VILL TRAM1L1 FAM110C SPESP1 ONECUT1 SULT1A2 ABCF3 ABCC6 DACH1 FTCD PCDHA4 BORCS7 SEMA3D PLEKHH2 DCX GSTM3 HLA-B CYP2B6 CHGA TMEM139 CDH17 TDRD12 NTS RNFT1 UBASH3B SQOR RTL5 MXD1 SLC30A10 ITGB6 ATG4A MT-ND3 ATP6AP2 REN ETV4 PTGER4 RHOU PAH LRP10 SNCG CRYL1 CSGALNACT1 APOA4 TRIM8 TC2N SUSD4 SULT1A1 TBC1D4 CARD11 SUSD1 RIOK2 XRCC4 VWA1 GDPD5 ATP2C2
Column: EMS151900-supplement-Extended_Data_Figure_5_Source_Data.xlsx-CLC_D26_DEG-Logfold_change_threshold_1_0_1

Genes (668): FMOD STAR HMGCLL1 RPS6KA5 GATA5 LNPEP PLPPR5 LYPD6B AHNAK ST3GAL1 APOA1 CALB2 ZC2HC1A SMAD9 CREG1 PITX1 KYNU SLC40A1 CCBE1 PRSS23 LURAP1L LGR5 LRP1B CRB2 CHRM2 FREM2 SMOC2 SNCG PCDH9 ZFHX4 CDK20 RND1 HAPLN1 IFI6 SEMA6D POSTN PLK2 SIRT2 TRABD2B BMP5 PCDH18 COL2A1 ACSF2 MXRA5 HOXB6 CAB39L PAK4 HOXA2 SERPINF1 NRK SETBP1 RPP25 CA8 RHOBTB1 CDH11 METRN PFKM DUSP1 DNAJC15 VSIR LPGAT1 NCCRP1 BMPER GPR155 NFIB KLF1 ANGPT1 HOOK1 SCRG1 SESN3 ANKRD46 PCDH17 BNC1 PAMR1 SNCAIP TMT1A HUNK FLRT3 TGFB2 FNDC5 GPR162 LUM DPEP1 ULK2 MEIS1 DAB2 RGL1 SFRP1 MYLIP DENND1B DLK1 PCOLCE PON2 KLHDC8B GLT8D2 CYB5D1 LRRN3 ZNF467 HSD17B11 WFIKKN1 MEST CLSTN2 VTN MEIS2 PLEKHG3 PAGE4 PFKP RAB33A ERRFI1 MID1 IFIT1 THNSL2 IGDCC3 LEF1 ATP2B1 SFRP5 S1PR1 IL6ST SLC7A7 EGR2 HOXB4 MSRB3 AARD RGS13 EFNB2 FGGY DNAJC12 LHFPL2 MXRA8 HS3ST3A1 PDLIM3 PLSCR5 ANK3 SULT1C4 LRRC4C EMP2 CDON LRFN1 FRZB CEBPD OPN3 EMILIN1 SLC2A1 ZNF462 UNC5C GRK5 PBK ZBED3 NTM AQP1 CYGB ATP2B4 ST8SIA1 AKR1B15 RSPO1 SKAP2 HAND1 INKA1 TRPS1 ITPR2 AJUBA ADAM12 LY6H HEY1 DOK6 RBM22 DACT3 KCTD12 FRMD4B PDZRN3 CNTNAP3B ENO3 TGFBR3 HOXA4 EFNB1 PTGIS RIPOR3 HIPK2 EGR1 ADAMTS18 COL26A1 CCDC3 CD7 IFI27 ANKMY2 BAALC MAPRE3 NDFIP1 SNAI2 NR2F2 CCN1 THRA ARHGAP6 CGNL1 FKBP14 STRA6 MRNIP CCN2 KRT7 NPY TOM1L2 GLI3 PRRX1 DHRS3 PPFIBP2 ANGPTL2 RHOU ALCAM ERBB4 S100A4 CD248 WIPF1 HPCAL1 TTC3 TNS1 DENND5B LPIN1 OAF RNF150 KIFAP3 KCNH2 MAB21L2 TMOD1 CNTN5 ARHGAP29 RSPO4 PHYHD1 ZNF503 ALPK2 HOXA1 ST7 SPIN4 DSC2 TANC1 CSRP1 SYDE2 PDGFC EFNB3 PCDH7 ANTXR2 WT1 ST6GALNAC3 RBMS3 DAAM1 EMP3 CHD9 SOX6 FAXDC2 TMEM88 SIMC1 IGF1 RIPOR2 EPSTI1 JDP2 AKAP12 BGN MYL4 FAM228B PRR16 HOXB3 TSHZ3 ZEB2 AMHR2 JUN MYL7 ANXA1 CDC42EP5 ARL4C FBN1 FILIP1 FNIP2 SLC1A3 SHISA3 ADAMTS6 DENND2A PYGO1 GABRP CPA1 PSTPIP2 SH3RF2 NID2 COL1A2 IRS1 PGM5 CDKN1C TBX5 TECRL PTPRD DEPTOR FOS CCDC80 EVL CLMN HOPX STK17B PKP2 SLC39A2 RUNX1T1 DOK4 ZNF703 C1orf21 CTHRC1 REV3L SEMA3C PGF COL11A1 NDRG2 ISM1 RASL10B SMTNL2 ALX1 EPHB2 ZNF618 BORCS7 FOXF1 CNR1 GPC3 TMEM106C ODAM ZFPM2 MLLT3 SMARCA2 RGS2 GSTM3 HPCAL4 KCNMA1 TSC22D3 TCF21 LYPD6 NUAK2 RASSF8 VASN HOXA5 GRIN2A DYRK4 RGS3 CREB5 SLC4A4 PARVA DCN SLC39A4 COL21A1 ABCA1 HOXB1 CEP290 KLF6 PTGR3 HAND2 ST3GAL3 ACSM3 SFXN3 CREB3L1 CDK6 NPNT IGF2 TXNIP SCUBE3 RARB TTC28 CNTFR ADAMTS9 COL5A2 ACTA2 ZCCHC24 TNNI1 IKZF4 RGS5 NSG1 DDIT4 SMAD3 EFEMP2 TWIST1 SVEP1 MYRF KCNQ5 TCAF1 ELF3 ARHGAP22 WDR86 ANGPT2 ZEB1 BEND5 HOXB5 PDLIM4 PAPSS1 PDZRN4 RIN2 CYP26B1 FBXO17 TSPAN15 ZMIZ1 TEPSIN ARHGDIB HECW2 IRX3 COL23A1 CAP2 IL11RA DSC3 CLCN5 ADAMTS1 ASGR1 POPDC3 SORD SPRR2F RGS4 NRG2 LRCH2 SPOP ST3GAL5 USP13 CAVIN3 CACNA1C COBLL1 ZNF124 SYT10 RXRG SPEG SH3BP5 SLN VEGFA DDR2 HES4 LOXL1 GUCY1A1 KIF26B EEPD1 COL3A1 SBSPON PTPN13 MGARP ANXA8 GADD45G EPHA7 FLNC PKDCC TSHZ1 MOXD1 CPS1 CAMK2N1 GYPC AFAP1L2 ACP3 HOXB2 NEXN LIX1 ARHGEF3 HOXC6 FILIP1L NFKBIZ MAF HOXA3 PAG1 PPP1R3C MYOF FXYD6 HTRA1 BNC2 MATN2 GNG2 ATP7B GDF7 HAPLN3 COLEC12 H6PD SCUBE1 BAG3 DSP CTTNBP2 FLRT2 NKD1 SLC16A3 NDNF CCDC73 BST2 HOXC8 COL1A1 BOC TBX3 TCF7L2 FJX1 KDM6B TGFBI PDGFRB SDC2 FKBP7 PTCH1 NTRK2 MMP11 DPP7 CCDC183 PRCD CPXM1 ARL6IP5 PAQR8 ZSCAN26 CADM1 LRRC32 EPHB3 IGFBP5 RALYL SMOC1 MPPED2 RELN GPRC5C COL6A3 DNAH2 ATF3 PLAGL1 TBX2 NPPB PTN COL22A1 SST LGR4 RNF207 RAMP1 CAMK1G PLEKHA6 TFPI IGFBP3 TNFRSF19 CD82 ERVH48-1 NRP1 GNB3 ARHGAP24 TENT5A SLC7A2 PDGFRA FBXL2 DUSP9 PALLD PRSS35 OXSM LMOD1 PFKFB3 SPTLC3 TMEM200B NCAM1 SCMH1 GSTA4 RBM20 CYP27A1 IGFBP7 WNT2B ARID5B TSPAN5 NR2F1 MEX3B ASXL3 FAM43A RERG JCAD HOXB8 REC8 ANXA3 ATOH8 COL5A1 NR0B1 BMP4 MMP28 PLAT CFC1 CBX8 ATP10D CBLB ZFHX3 TOX3 TMEM47 PFKFB4 FITM1 MITF RHOBTB3 IFI16 PALM JUNB DPH5 GREB1L LAMA1 ARHGAP28 TNFAIP3 GRIA4 PMP22 LIFR PRDM6 MYADM FAH TENM4 DLK2 ADPRM ANXA6 AMOT MYCN EDNRA P3H4 TNNT2 ROR1 URAD NPY1R SPTBN2 MSX1 PTGER4 SULT1A1 KCNJ3 FAM114A1 ASIP PRTG FARP1 PHC2 CAST ITGA8 RND3 BIK ZNF214 NR4A1 KRABD4 PITX2 PIGH EDN3 PLPP3 RBBP7 DENND4C CIMAP1B NAALAD2 ELAPOR2 LMCD1 SVIL FOSL2 ING4 HOXB7 TEAD1 BCO2 LRP2 COL4A2 PRPH ARRDC3 PAPPA AOPEP SLIT3 ARL10 VIM C20orf96 STX18 CRISPLD2 PDCD4 HOXC5 WNT2 PDE11A ALX3 PYROXD2 FOSB ARHGAP42 GCK FGFR2 CLGN FOXP1 LYRM9 MAP3K1 SHROOM3 ADGRA2 FZD2 TERF2IP DES DACH1 ADAMTS12 ARPIN UNC5B
Column: EMS151900-supplement-Extended_Data_Figure_5_Source_Data.xlsx-HSLC_D5_DEG-Logfold_change_threshold_1_0

Paper: PMC7617064 (part 2 of 20)
